Paper: PMC6594622
Gene lists read by software from the paper's tables and supplementary files (Rummagene). Names were converted to human gene symbols, whatever the organism studied; row order is not kept.

Column: pone.0218674.s010.docx-0-Gene
Caption: Top 50 variably expressed NK cells genes according to log2fold change from RNA-sequencing analysis after NK cell exposure to CTV-1 cells.(DOCX)  Click here for additional data file
Genes (47): PNMA2, TSPAN7, GASK1B, ABCC8, SIRPB2, NUPR1, GPR158, PITX1, BHLHE41, HNMT, TUSC3, OGDHL, DZIP1, VNN1, HSPA1A, LGALS2, PGM5, FPR3, ASIC1, CYP27A1, NFAM1, TMSB15A, PLPP3, IRX5, EPHB2, NLRC4, ZIC2, DCSTAMP, PAGE5, FXYD6, LIN28B, RASAL1, ETV4, ALDH1A1, GPNMB, WT1, CYP2S1, ASS1, FLRT2, LYZ, MS4A4A, APOC1, GDF10, STC2, PABPC4L, SLCO2B1, NKAIN4

Column: pone.0218674.s009.docx-0-Gene
Caption: **S3**  Top 50 variably expressed NK cells genes according to log2fold change from RNA-sequencing analysis after NK cell exposure to K562 cells.(DOCX)  Click here for additional data file
Genes (40): SDK2, THNSL2, MAGEC2, SIGLEC15, IGF2BP1, NES, NMU, NSG1, GABRE, MAGEA12, RHAG, A2M, BHLHE41, TMEM171, OLFM4, HBG1, KLHL31, HSPA1A, SIGLEC1, GYPA, ABCB5, FLNC, MAGEB2, SSX1, OR51B5, RGMA, CTCFL, KRT19, PCSK9, KLHL35, UNC45B, SULT1B1, GALNT5, HBE1, HBG2, CCDC3, DLK1, GOLGA8J, SLC47A1, ITGAD

Column: pone.0218674.s011.docx-0-Gene
Caption: S3–**S5**  Top 50 variably expressed NK cells genes according to log2Fold change from RNA-sequencing analysis after NK cell exposure to IL-2.(DOCX)  Click here for additional data file
Genes (43): AS3MT, CDC45, COLEC12, CDT1, GPNMB, IRX5, ALDH1A1, ETV4, TBR1, C3orf52, HNMT, CSF3R, SLCO2B1, SPRY4, CLMB, PTGES, APOC1, CPVL, KCTD16, MS4A4A, MIPOL1, GASK1B, FMN1, ADGRL2, CYP26A1, HSPA1A, ATP6V0D2, FCN1, SOCS2, STC2, HBB, SIRPB2, BCL6B, MS4A7, LIF, NUPR1, NLRP12, VNN1, COXFA4L2, PTGER1, JPH2, MME, MPO
